Gene lists read by software from the paper's tables and supplementary files (Rummagene). Names were converted to human gene symbols, whatever the organism studied; row order is not kept.

Genes (17): BRCA1 ESR2 ABCC3 RARB AR RARG MYC AHR TOP2A CCND1 CDK4 ABCC2 CDK2 ATM NAT2 DHFR BRCA2
Column: BSR-2017-0058.nxml--Gene
Caption: such a consistent pattern. The detailed results of the comparative analyses are listed in **Table 1**  Expression pattern of genes related to cancer drug-resistance in different types of glioblastoma-derived culturesABCC2ABCC3TOP2ADHFRNAT2ATMBRCA1BRCA2CCND1CDK2CDK4ARESR2RARBRARGAHRMYC

Paper: PMC5964726
